Paper: PMC3181975
Gene lists read by software from the paper's tables and supplementary files (Rummagene). Names were converted to human gene symbols, whatever the organism studied; row order is not kept.

Column: DialoguesClinNeurosci-12-289.nxml--Gene
Caption: A Summary of whole-genome association studies in schizophrenia. a This sample was used for sequencing the genes identified close to the SNP rs4129148 (CSF2RA and IL3RA). b The replication sample included individuals from Japan and China. c An independent case-control replication sample included patients of African descent (cases/controls; 157/180), Latin Americans (111/123) and Asian Americans (63/72). Two family-based samples (294 affected sib pair nuclear families and 90 affected sib pairs and 6 multiplex families). d Females only. Ethnicity refers to the ancestry of only the Discovery sample set. EA, European ancestry; AA, African ancestryPLXNA2CSF2RA--ZNF804ARELNCCDC608p23.1RBP1ADAMTSL36p22.1MYO18BNOTCH4RPP21HIST1H2BJPRSS16PGDB1NRGNTCF4HIST1H2BJ, HIST1H2AG, HIST1H2BK, HIST1H4I and HIST1H2AHPLAAACSM1ANK3
Genes (17): ACSM1, ADAMTSL3, ANK3, CCDC60, CSF2RA, H2BC11, MYO18B, NOTCH4, NRGN, PLAA, PLXNA2, PRSS16, RBP1, RELN, RPP21, TCF4, ZNF804A
